Source: Rummagene, which extracts columns of genes from supplementary tables. Genes are given as human symbols even where the study used another organism, and not in the table's order.

Genes (48): PFKFB2, SCD, DHCR7, PRUNE2, ACAT2, EBP, SV2B, HSPA5, CXCL12, INSIG1, SPON1, FDPS, FBXO32, HMGCR, ADAMTS8, SQLE, PPARD, HMGCS1, FADS2, TSPAN32, GLUL, MVD, SREBF1, DHCR24, CYP51A1, FADS1, CRABP2, FDFT1, CTXND1, NRAP, IDI1, COLQ, MSMO1, LOXL4, EPPK1, ELOVL6, PMEL, PCYT2, LPIN1, HSD17B7, LSS, FNIP2, FASN, NMRK2, IL31RA, TMEM97, ACACA, LDLR
Column: Table_1.xlsx-CQ_vs_Control_FDR_0_05-Gene; Table_1.xlsx-CQ_vs_Control_FDR_0_05-GeneID
Caption: A comprehensive list of significantly differentially expressed genes for each comparison is provided in **Supplementary Table 1**  Differential gene expression results as Excel file. CQ vs. Control, HCQ vs. Control, LR vs. Control, LRI vs. Control, and Rem vs. Control  Click here for additional data file

Genes (50): NES, CTXND1, HMGCS1, SLC2A4, AMHR2, PKD1L2, CYP51A1, SCD, GLUL, LOXL4, STAT4, MVD, SREBF1, FBXO32, CCN2, COLQ, HSD17B7, ACACA, FDFT1, HMGCR, RIPOR2, TSPAN32, CLCN6, SQLE, FADS1, ANKRD1, ATF3, HSPA5, C11orf21, DHCR24, PFKFB2, INSIG1, IDI1, TMEM97, MSMO1, FNIP2, NRAP, HSP90B1, ACAT2, PCYT2, IER3, NPPB, FDPS, LDLR, FASN, FADS2, PMEL, PPARD, LSS, DHCR7
Column: Table_1.xlsx-HCQ_vs_Control_FDR_0_05-Gene; Table_1.xlsx-HCQ_vs_Control_FDR_0_05-GeneID

Genes (1581): AKR1C1, KCMF1, PILRA, TXNDC12, TRIM5, NIBAN3, DMAP1, CNTN3, NECTIN1, SOX13, SAPCD2, TF, SLC7A9, RNASEH2C, SMTN, GPR161, XG, SMIM10L2B, GAD1, MVB12A, RHOBTB3, LARP1, SEMA6C, UBR5, BNIPL, VTI1B, TIMP3, ETV5, TCEA1, ADAMTS7, P4HTM, FBXO38, PLCL1, SRRT, NAA25, AIFM2, FRZB, TTC36, APCDD1, SLC26A9, H2BC13, SPOCK2, VEGFA, H2BC18, HEXIM1, ABI2, SNCG, WLS, HMGCR, H2AC12, JMY, APEH, BCAT1, ZNF773, SEMA4B, FGF1, SQSTM1, TUBA1C, NLGN3, GARIN2, KAT7, ADI1, CCDC174, LRGUK, MYRFL, NOL9, TRAF3IP2, ARHGAP9, HSPA9, PNPLA7, CNPY4, HCLS1, MIMS1, HSP90B1, SLC16A3, NDUFA13, MVK, IFT27, SEMA4A, CNKSR3, LMOD1, FNDC5, SLC3A2, NOXRED1, FAM20A, FBXO31, DDIT3, KBTBD13, H3C10, ZNF784, USH2A, CEACAM19, AMMECR1L, GPD1L, SLA2, NES, GABRR2, CNTFR, MROH8, LONRF1, PPP1R15B, DOCK4, LAT2, ATP2A1, EPGN, DMGDH, SSBP2, NFATC2, HGFAC, AQP1, ZCCHC8, TSC22D1, SDF2L1, AVIL, DIAPH3, CRISPLD2, LCN12, RAB3D, ITGA2B, GPR37, GARIN4, POPDC3, PGAM2, ABHD15, WHAMM, FRMPD1, RGS7BP, JDP2, GOLGA7B, EPS8L2, GABRE, TAS2R3, DNAAF11, PRKCH, MBOAT1, RDH16, SSUH2, LGALS4, UBR4, GABBR1, CRIP3, SPACDR, UPK1A, UCN2, ZNF385A, G6PC3, SH3RF2, ERN1, CENPE, HERC6, NDUFAF3, EFCAB8, SLC2A12, RAB44, ASAH2, CD101, COL28A1, MPI, C2orf66, GPR158, JADE1, DNMT3B, CYB561D2, CTIF, INTS6L, KIF25, NHSL3, CCDC154, TET3, ADNP2, ASNS, ROBO2, KDM6B, SLC1A3, ACBD6, CYP26C1, SLC29A2, DNAJB6, LRATD2, ADM2, MYBPHL, ZNF211, ZNF674, IFT70A, GAS7, RSL1D1, ARIH1, TAS1R3, SACK1E, REEP6, FOXJ3, CCNP, LIN54, MSS51, CCDC9B, MOK, HRK, SH3KBP1, GJC2, ULBP1, PVR, ACLY, NCOA7, USP22, RASGRP3, CFAP70, PPP1R10, ZNF578, DHCR24, PFKFB4, KCNJ2, CPEB3, LDLR, ZDHHC24, GPAT3, TWNK, CILP2, CHST3, ZNF805, SYCP2, GLI2, XPOT, COL20A1, GDF15, ALOX15, PIP4K2A, CYB5D2, MYOZ1, SLC45A2, RBM44, CORO2B, ACOX2, FAM222A, GALC, SRGAP1, CMC2, AP3S2, C1QTNF12, MYOCOS, ZBTB21, PDE10A, STXBP2, XBP1, SLC2A4, NIPSNAP3A, MECP2, LOXL4, INSIG1, HMGA2, DEF6, H2BC7, RPAP2, CRIP1, RSPH4A, DNAJA3, SCUBE2, OIT3, ABCA1, CISH, DYNC1I2, PHEX, B4GALT4, WDR82, SLC1A5, ADCY10, ABLIM3, FZD4, POPDC1, TMEM72, N4BP2L1, USP25, PRKAB2, FANCE, NELFE, MPND, TPGS2, FERMT3, CLCN1, GPR162, PLBD1, TBC1D16, ACAT2, PRKCG, B3GLCT, ST7L, RRN3, DRD4, TBC1D26, ZNFX1, ZNF44, SMG5, SMIM38, PPARGC1A, KLHL24, TEX261, PMAIP1, CDKL4, VWCE, SIK2, ENG, KDELR3, ATXN2L, NIPAL1, LRIT3, YJEFN3, DIDO1, ABHD11, UBE2U, SLC36A1, ATP1A1, AGPAT4, NKPD1, CCDC71L, SIAH2, COX20, CFAP251, MFSD2B, EDIL3, STK40, DNASE1L1, GFPT1, YTHDF2, ARSD, HSPA8, ZNF154, NPIPB6, CDKL1, TGFBR2, ANKRD36, PANK2, SHMT2, MYO1A, MRLN, ZNF217, ESPNL, TSPAN32, KIF1B, DR1, CDK5RAP1, ULBP3, PHLPP2, PLAGL2, LRRC37A2, DPYSL2, PSAT1, SARS1, KLHDC7B, CYB5A, MAF, TMT1A, FOXO3, UNC5B, QRICH2, SHROOM3, SAMHD1, CYP2D6, RTN4RL1, LRRC75A, P2RY6, SLC17A9, ST3GAL6, SCARB1, KATNAL2, DOCK6, ZNF555, INPP5B, SIAH1, NFASC, NRF1, CCDC62, FBN2, LRRC8D, BCL6, SMAD2, CCDC17, ATP2A2, ANTXR2, LGR4, AMY2B, SLC35F1, FERMT2, NUSAP1, APPL2, RNF144B, MAP7D2, BUB1, KCNT2, APPBP2, PPP1R3E, RAB3GAP2, NPAS1, SLC4A8, SLC6A12, GTF3C4, TNS2, THOC6, AQP10, CTH, EEIG2, RBM7, DNAJC30, PRICKLE1, ALDH8A1, GADD45A, ERVMER34-1, PDE4D, CHDH, SNAPIN, SESN2, SLC30A3, EXTL1, DTL, RTN4, ADAMTS1, SIKE1, MATCAP1, NUDT19, RIMS3, NR4A1, IARS1, TMEM79, ZNF134, JUN, S100A16, CRYBB3, UTP25, PROSER1, CDK2AP2, SIPA1L2, MAFG, CCDC8, GRM2, TUBA1A, STAB1, BORA, RCN1, MROH6, CNTF, FASLG, IFRD1, SUSD2, SLC25A2, INHBE, FAM229A, SRGAP2, CERS3, ROR1, PPP1R3C, LRRN4, MYO1B, ISG20, NAB2, HNRNPA0, HAND2, ASPM, FLNC, MIA2, CPEB4, PLD1, CAV1, OGT, ABCA8, TNFRSF1A, GTPBP2, ATG16L2, MTMR11, DUSP8, KLHDC2, DPP3, FPGS, PTGER3, COA7, ATP1B2, TOP2A, PTPN11, KY, TNXB, PMP22, CYP4V2, ZNF518B, TNFRSF10B, H3C13, GJD4, AMH, RTKN, CEBPG, H3C12, TMEM120B, PON2, MUC20, PEX10, GP5, LRRC69, FRK, MEGF6, C1QL1, LRRC17, SEMA3A, RECK, LTBP1, GDF6, SULT1E1, FYRD1, DDIT4, SUMF2, F2R, EIF3A, MTERF2, ECM1, AOC3, SDE2, VSTM2L, SLC2A9, RGS4, RNF146, CBL, ASXL3, FAM194C, NHSL2, PPP2R3A, B3GALT2, SYTL2, FOXK1, OGFOD1, CCNJL, TPRG1, GHR, DLGAP5, PTPDC1, ST14, SH2B3, TRPT1, PHACTR3, TIGAR, TCF4, SEMA3G, LDHA, ARHGEF2, GASK1B, PDIA3, RAE1, GMPR, ZFX, PXDC1, SH3TC2, KCNH3, TRPV1, CCNB1, TES, GAS2L3, DARS2, SLC29A4, TXNIP, STAG1, APOBEC2, H4C13, TROAP, SPMIP1, RGS16, TRAK2, PACSIN2, SLC25A35, TOMM5, EIF1, EEIG1, GUCA1B, TRIO, H3C1, KCNN3, MTFR2, AHNAK, LMO3, PCDH18, USP36, HECW2, TP53BP2, LONP1, OGFOD3, BTBD16, NDUFA9, GARIN1B, DNAJA1, ERCC1, PPP1R15A, SH2D5, ADAMTS9, NAA40, PTPRE, KDM4A, CBS, PIWIL2, ARHGEF3, ZNF26, ORC1, KLKB1, H1-3, DDX21, DCUN1D5, MNMIP1, ACRBP, HYOU1, SFRP1, HTRA4, NEK2, NDRG2, ZFAND5, FAM117B, SLX4, TSC22D3, RCC1, TARS1, HIBCH, TMEM236, MYO7A, ARHGEF39, STAMBPL1, ARIH2, ERP29, CRYAB, EDEM1, HYAL1, DDX60L, TMEM138, FBXO30, LYSMD4, CD24, VPREB3, MEF2A, ZNF417, FAT4, PHKG2, CAV2, C17orf107, PCDH17, AMOT, FBXO40, MERTK, LRRN3, TGFBR3, SLC22A1, EDNRA, HAPLN3, URB2, ARMCX2, APOBEC3C, TGFB3, PFKL, LDLRAD3, LRRC4, ANKDD1B, TIMM44, MAST4, SLC25A11, WDR13, IRF2BP2, BRINP2, SLC38A8, SLC7A1, CYP2E1, BBIP1, FBXO42, TMEM120A, STARD13, ZMAT4, UNC80, CDCA8, ANKRD33B, PDPK1, STING1, FUT3, SRSF2, KCNC3, DHRS11, SCD, SPDYA, SDR9C7, ADAM32, AKNA, FKBP3, TAS2R5, APBA1, ESYT3, EIF4EBP1, UBAP1L, ELK3, SLC1A4, SPATA32, DYRK1A, FABP3, AJM1, TP53I3, AARS1, FAXDC2, MTHFD2, KLRD1, MAPK6, PDZD2, TERB1, MTCL1, STRC, ELL2, NFX1, H1-1, ZBTB7B, ARHGAP35, SQLE, COQ10A, RCCD1, HSD17B7, CUBN, SEL1L, NME4, RPS6KA2, ZC3H14, AURKA, H2BC5, PEG10, KCND1, FLACC1, TM7SF2, MPP4, ARG2, CD2BP2, SLC26A6, TMEM269, FOSB, STPG4, ALCAM, RASD1, TSEN15, PHGDH, MANF, ID2, SLC10A5, HYPK, ALG12, P2RY1, MBD6, TRPV6, WDR49, RABEP2, SLC28A1, PLRG1, PYCR1, MARS1, SACK1D, PYROXD1, NSL1, MTHFD1L, NIBAN1, KIAA1328, PTMS, ITGB8, THSD1, IRS2, C13orf46, DIP2B, CCDC127, RNF152, ATF3, NXPH4, PLXNA1, GNPTAB, RBM8A, MYC, NEK11, TXK, BCKDHB, PCK2, FBLL1, PNLDC1, H4C9, AKAP7, DNAH12, CDH23, AKAP12, LCT, FOS, KLC3, TMBIM6, PDCD6, BRD4, CALR, MIEF1, NFE2L2, LETMD1, PHLDA1, PLCE1, EXOSC6, NPAP1, HIVEP1, SP3, KLC2, ATF6, GARIN1A, TINCR, SETD5, DNHD1, ALDH2, CKAP2, MYH11, FASN, SMAD4, ADGRA2, CES3, BAIAP2L2, GUCY1B1, INKA2, IQCN, TRERF1, PDE4B, MYH10, INCENP, SMIM1, ABCC2, OVGP1, SEMA3C, HAX1, PER2, ALDOC, NPIPB11, KPNA2, ZBTB16, KANSL1, SESN3, H2AC14, PLPP3, CTSV, PIMREG, GLIPR2, TMEM230, ISL1, GRAMD2B, H2BC4, CC2D2A, ITGA9, NR2E3, IL20RB, STK24, UCP2, CKMT2, CLDN11, PTTG1, WNT5A, ANLN, TMPRSS5, CARS1, POLR1B, LRRC37A3, PKD1L1, CDK18, VASH1, FOXN2, FAM204A, NAGA, DCLK1, COX19, SOCS2, FAM227A, NRIP3, XPC, LLPH, SULT1C4, TMED6, DYNLL1, ANKRD11, CACNB4, CATSPERT, PRSS23, TTC34, FREM1, NANOS1, EPHA7, CSNK1A1, HSP90AA1, AHNAK2, IL18BP, BCKDK, SOX11, C8G, MTMR4, TBX19, KCNJ5, CCNT1, DCAF4L1, PLK2, PPP1R14A, MYH3, GSTO2, BAHCC1, PDE1C, GCNA, PDE6B, XYLT2, CHAF1B, NSG2, GPR52, CACNA1C, GGNBP2, NR1D2, OGG1, DDR2, COG8, BNIP3, SH3BGRL3, SLC22A17, ANOS1, RSPH9, SPTBN5, GRB10, FADS1, CAPNS1, FEM1B, ANXA2, SPC24, NPAS2, OGA, CARMIL2, CAPN5, DFFA, RRH, ZXDB, DHCR7, ZNF460, FOXD4L1, FOSL2, MC1R, PTAFR, APOLD1, RNF112, NIN, FAM217B, RNF207, CROT, SLC25A18, PLAC8L1, OCEL1, ARL9, TP53AIP1, PDPR, ROGDI, SEMA6A, BRD3OS, CMYA5, KMT2A, TMEM268, SART3, NMB, SEM1, RBM20, PIGV, SFT2D3, RPUSD3, IDH3G, S1PR3, RPP25L, SLC6A13, PARD6G, TSHZ1, KLHDC4, TAF11, RAPSN, SNX18, TEX29, POFUT1, EGLN3, TNIP2, ROPN1L, SLC22A13, NARS1, GPR75, NTN4, VAPB, ALDH1L2, TRIM69, SELPLG, CSPG4, PSEN1, FUT1, ADAM22, FSD2, H2BC3, TRIB3, MTMR3, ZNF547, LTB4R, SLC6A9, ADCY1, ARMCX5-GPRASP2, CPXM1, CHST6, GTF2IRD1, C20orf204, CCDC138, MAMSTR, IDI1, CYP2D7, RELN, PODXL, SCRN2, ELOA, MYH6, GCDH, SLC7A3, MEF2D, NEB, LRRC66, KCNQ4, H3C3, SOWAHC, APBB2, KIF3C, NHLH1, BEST1, OST4, H2BC14, EDA, FRMD4A, STC2, SNORC, WDR43, COLQ, KCTD12, CLU, ARL17A, DLL4, DYM, GFI1, SEC63, PER3, ZNF75D, SOX4, GVQW3, C7, GPATCH8, FAM120C, POLN, WDR3, NR4A3, VWA3A, FDFT1, CYP46A1, SNF8, SLITRK4, ADAMTS5, PRSS35, MAP3K12, CDC25B, PPRC1, PIK3R3, GP6, SMU1, AKAP13, SLITRK5, SLC67A1, REM2, CDCA2, RAB3GAP1, EPHB3, DLGAP4, HSPA13, SGPL1, LARP6, OVCH1, HYI, RGMB, PIK3IP1, GPR35, TSPAN31, GINS4, NSUN4, ZNF300, SCN8A, EGR1, EPB41L2, OLFML3, DNAH11, PYCR3, YTHDC1, BAZ1B, CXCL12, PYGM, CFAP61, SLC5A11, KCNMB4, GPX8, MSH4, CCDC69, CNOT8, SNX24, GSDMB, SLC66A3, OPLAH, LTC4S, RBBP6, ABCB10, C18orf32, ATF5, ATPAF1, NAA80, SLC2A3, MAP2, CHAC1, TMCO2, PTPRH, FGF10, GPT2, SEPHS2, CAV3, REELD1, RPP14, TUB, TNKS, ESS2, RAB21, FADS2, SYNC, CDH11, TMEM9, FHDC1, TXNRD1, SLC38A1, ENTPD4, CCNA2, TMEM267, TANC1, GNB1L, PHLDB1, TUBB4B, MRC1, CASS4, PDIA4, C5orf47, H2AC8, FSCN2, PPFIBP2, AIFM3, TMEM141, IQGAP2, ZNF543, UPF2, LGI2, POLR2M, ADAM20, ATOH8, MYL3, GARS1, ASB1, TAX1BP3, TUBA4A, MSANTD1, ADAM8, CYP2J2, NUDT8, ZNF426, PDHB, FRAT1, RSRP1, AMPD2, IDH1, C1orf162, RNMT, POU4F1, FGFR2, MSMO1, ARSA, SLC25A34, STK17B, EIF2S2, PTPRG, NUPR1, NADK, GRIA3, GM2A, SLC25A6, PALMD, LRTM3, CDC20, EPB41, TRIM9, DNAH6, TAS2R4, NAXE, CHRNA10, STK31, RCVRN, TEAD2, COXFA4L2, ADGRD1, SLC30A2, GLRX, KIAA1217, RBM33, SYBU, HK3, SETD2, H2BC10, AGBL5, SMARCA1, SLCO1C1, CPT1A, HSPA1B, GNRH2, OSR1, H3C6, CD226, ARMH4, H2BC8, SYNPO2L, PTPN3, DNAH2, ZDHHC11, C3orf22, TG, SMG1, TTC23L, RAB3IP, FBXW11, ARHGAP28, KCNE5, PTPRD, FYN, MTCL2, CSRP2, GPHB5, MIDEAS, MYCN, LRRTM3, EIF2AK4, ENC1, KIAA0232, DNAH10, SERINC5, NREP, KCNK6, DIXDC1, CALCOCO2, BIRC5, NSDHL, H3C11, GAB1, PLCD4, PAQR6, TMTC4, IHO1, TRIM44, ENAM, KRT18, ABCF3, ZNF596, BORCS8, PRIMA1, FN1, CAPN2, NUDT3, COX6A2, NEU3, CADM1, LRRN4CL, ANK1, SLC22A14, CPEB2, C3orf62, TMTC2, ZNF467, RGP1, BUD31, PAQR9, HERPUD1, PIF1, SCO1, COLGALT2, MTPAP, SLC9A5, WDR33, LRRC47, KCNAB3, MRC2, NUP98, MAP3K6, SRPRA, SPRED2, C11orf91, FBXO32, PLCB2, RALB, BBC3, PDPN, SERTM2, RNF187, SPRED3, PCBD2, GRPEL2, FIGNL2, HMGCS1, KLC1, EPHX3, TENM2, PTPN13, CLEC18B, HYDIN, CHD2, OSBPL6, REC8, AGO3, ZFP36L1, NUCB1, SLC7A11, BLTP3A, COL5A2, ATF4, MAST3, SMOX, RSKR, GNRH1, NIM1K, GIPR, H1-5, GDF11, KCNIP2, ATL3, ADM5, MYO1G, RAP1B, MED11, SYTL1, SH3BP2, CDK13, HSF5, WARS1, GOLIM4, PTMA, RHBDL1, SLC39A14, HSD17B1, CEBPB, JPH1, STOX2, RAB33B, PDCD11, LARS1, SGPP2, FBXW7, SLFNL1, DCX, OTOA, POP5, NMRAL1, PPIB, CORO1C, CXXC4, PIK3C2B, BCL9, STRA6, PGPEP1, CCNF, LIMCH1, GJA5, TTPAL, SELENBP1, HMBOX1, OTUD7B, IKZF2, DSP, LRRC37B, GPR137C, ZNF548, RPF2, KIAA0513, ITGA5, SH3GLB2, LTB4R2, RHBDD1, CDC50A, GLRX2, WDR97, TBX5, MEIS1, LCOR, SOCS3, SLC12A8, NCOA2, RAB11FIP5, CEBPA, TECTA, AGBL2, OXNAD1, RSL24D1, UTP4, CCDC136, ITPKC, GATAD2B, RABL2A, TNNT1, CHST11, SPRY1, ZDHHC18, HELZ, ASH1L, TUBGCP6, SRSF5, TBC1D24, IMPG2, SPON2, SFXN2, R3HCC1L, CYP26B1, TMEM97, COX10, TP53RK, RTN3, IFIT1, TTC27, FBXW10B, GAMT, KCNJ14, IGFBP5, LRP8, TDRD6, TSKU, CARD9, PDE3B, WDR25, PXK, TDRD12, TPH2, ZFP36L2, AOC2, ZFAND3, NRBP2, ITGB3, EP300, ARL4AP5, BAAT, CUL7, DOK3, TNFSF13B, AP5M1, GARNL3, VHLL, GAB2, SLC40A1, MGA, DHX33, RASSF5, PPDPF, GPRASP1, ADAM18, LRIG2, MMP11, HSD17B3, NOSTRIN, SOCS7, SLC43A1, TGOLN2, USP50, NDUFB1, GCOM1, JAM3, NEURL1B, PLPP2, PRRG3, MATN2, MAP4, NEK6, PLXND1, CAB39L, SLC35F6, ZC3H7A, COL7A1, MOB3B, PNKP, KRABD3, CSTF3, PCF11, DUSP26, JMJD6, GLCE, SVEP1, LAMP3, DPF2, PCYT1B, CDKL2, CNOT12, MARCHF11, MAP1LC3B, CBX4, ITGB1BP2, TIPE1, SDR39U1, KIF20A, ATP6V1F, TASOR2, BTF3L4, AKAP6, SMAD6, SEC14L5, VIM, EFNB1, HSPA5, PLEKHG2, FBXL22, GGT1, CHD5, SKIDA1, CENPF, C14orf180, RNF41, HSPH1, DNAJB5, P2RX5, LYNX1, CADPS, DDX20, HSPA1A, MRPS30, SLC38A2, GRB14, CLIP1, MOG, SPHK2, INO80, TICAM2, SCAF8, NSD1, SIDT2, TMEM86B, NIT2, NR3C1, ARHGAP11A, RAPGEFL1, H2AC4, MXD4, MORN4, GPBAR1, LSMEM1, ADIG, MIEN1, NNT, ASPG, CYBC1, SLC31A1, NDRG1, ZNF521, IGSF11, BMP8A, KNSTRN, SETD7, RRBP1, VSIG10L, AHCYL1, POLR2L, UCHL1, LDHD, SEMA4F, CLDN15, MINDY1, CDKN1A, MTO1, FAM117A, DBI, HDC, EPRS1, RFX5, MST1R, PSPH, MTERF4, CCS, AGER, GALNT10, SLC7A5, PABPC1L, LRIF1, BEX1, PSPN, TTC9, OAZ1, YARS1, HAND1, RASGRP1, PAPLN
Column: Table_1.xlsx-Rem_vs_Control_FDR_0_05-Gene

Genes (1580): CPT1A, FABP3, HDC, KCNN3, LRRN4, DNAJB5, TP53I3, PPP1R14A, RIMS3, RHOBTB3, PCDH18, ATF4, TM7SF2, H3C1, LARP1, PDPN, DHRS11, LAMP3, CPXM1, SMAD6, SYCP2, ORC1, EEIG2, CHST6, ARSD, POLR2M, FSCN2, DOCK6, NPAP1, COX10, NTN4, TGOLN2, PDE4D, PDE6B, IHO1, ITGB8, SACK1E, FAXDC2, ACAT2, GAS7, RBM8A, CLDN15, KCNC3, NDUFB1, RTN3, IARS1, DPP3, NME4, MOK, EPS8L2, CNTFR, DSP, MAMSTR, DHCR24, SLC26A9, NEK6, CEBPB, PAQR6, WDR3, NIPSNAP3A, H3C11, COG8, RPS6KA2, TOP2A, BBIP1, ESYT3, MSS51, MTCL1, PDE3B, ZNF784, SYNC, TIPE1, EDNRA, HIBCH, PABPC1L, LRIT3, TSEN15, C5orf47, SUMF2, TMEM138, CBX4, NOSTRIN, ASXL3, ASAH2, MTCL2, ULBP1, PVR, ANKRD36, ZNF460, NR1D2, NOXRED1, SETD5, SFXN2, MPI, CD101, NELFE, SYTL2, TMTC4, ABLIM3, H1-3, NR4A3, FBXO40, PHGDH, ROR1, PACSIN2, TPGS2, SMIM10L2B, NAXE, IL20RB, ATXN2L, LONP1, SPON2, ZNF596, FYN, RBM7, TSKU, RASGRP1, PRKAB2, CHD5, AHNAK2, GPD1L, HSPA5, LTB4R, HSD17B1, FAM117A, PDPR, ID2, STAB1, HECW2, FHDC1, H2AC14, DDX21, ADCY10, TUBB4B, H1-5, GTF2IRD1, SLITRK5, SPDYA, RASD1, FAM227A, DLGAP5, DNAH2, POP5, CXXC4, GASK1B, MROH6, CCDC174, NUDT19, H1-1, CTIF, RAPSN, LARS1, CDKL4, CRISPLD2, PGPEP1, LGR4, SLC40A1, SOX13, FOXK1, TRAF3IP2, FGF10, NCOA2, NSDHL, CSRP2, LRRTM3, WDR33, ISG20, CCDC136, SP3, TPRG1, MAST3, ARL9, TMT1A, KCNJ14, H2BC13, GARIN4, VEGFA, SHMT2, HMBOX1, GLIPR2, CKMT2, CARS1, NNT, AGO3, SH3BP2, TOMM5, ATP2A1, ECM1, GALC, IFT70A, PDCD6, ABCB10, MINDY1, PTMA, ABCF3, TMEM97, DPYSL2, RSKR, CKAP2, BRD3OS, WARS1, ZNF578, XPC, LOXL4, PILRA, CCDC17, LIN54, MXD4, PTPRH, PTPN3, SIK2, TIMM44, TNXB, MOG, ULBP3, DCX, SOX11, PPIB, LRRC75A, ELOA, SOCS3, CEBPA, PDZD2, DYNC1I2, SLC28A1, H2AC8, CTH, S1PR3, VHLL, FBXO31, CFAP61, TINCR, CNKSR3, H2AC12, CRYAB, HSP90B1, COX19, SETD2, PCYT1B, BRD4, MIA2, G6PC3, ZNFX1, ARHGAP35, EIF2S2, AVIL, TSC22D3, SOWAHC, ARHGAP9, PCF11, CCDC71L, RBM33, IQGAP2, PEG10, SLC22A1, PYROXD1, GAMT, SLC5A11, ATP1B2, UPK1A, APOLD1, H2BC7, SCUBE2, LRRC37B, ZBTB21, TCF4, FBXO30, C17orf107, FAM204A, NOL9, P4HTM, DNAH10, SLITRK4, MTERF4, FUT3, MEF2D, HTRA4, IFT27, GPR37, DLGAP4, TPH2, GPR162, DFFA, SLC35F6, PPRC1, PSAT1, SLC36A1, ASNS, GNRH2, THOC6, MEF2A, CAB39L, GABRE, ZXDB, ZNF134, RSL1D1, ADAMTS1, ANK1, NKPD1, GLI2, ATL3, RSRP1, CYP2J2, DBI, MRC1, AHCYL1, F2R, ZFP36L1, PTPDC1, NDUFAF3, TCEA1, MST1R, AIFM3, APPBP2, TUBA4A, OVCH1, RBBP6, TTPAL, RGP1, ARMH4, DNAJC30, CDK18, STXBP2, JMY, KIAA1328, TBC1D16, DYNLL1, COXFA4L2, AARS1, TNS2, RTN4, RAB3GAP1, B4GALT4, FBLL1, CDKN1A, RBM20, CISH, SLC35F1, NUCB1, RAE1, FDFT1, AMOT, ADAM32, FOXO3, EDEM1, DHCR7, EPGN, CLIP1, LRP8, FAM120C, ZNF26, MTHFD1L, LRRC8D, CDC20, SCRN2, AKR1C1, EPHA7, ATP6V1F, GNRH1, MPP4, SMIM1, URB2, ABCC2, COLGALT2, ADM2, OLFML3, GPT2, HYDIN, MORN4, MBOAT1, TP53BP2, FOS, POLR2L, ITGB3, ZNF521, KLRD1, MPND, ASPM, ZC3H7A, AKNA, GUCA1B, XYLT2, HYOU1, YJEFN3, PIK3C2B, H3C12, MYH6, KCNT2, JPH1, EPRS1, RAB3IP, TXNIP, SLC2A3, SLC26A6, TNFRSF10B, FERMT2, CDK13, TASOR2, AKAP12, GJC2, NPAS1, SPRY1, UCHL1, MTFR2, KRABD3, SLC1A4, ARHGAP11A, USP36, HSPH1, ST14, H2BC4, NPIPB6, KCNJ2, PLPP2, COX6A2, C18orf32, PDIA4, SLC30A3, ZNF44, PTGER3, INHBE, SLC29A4, ASH1L, ARHGEF2, CPEB4, PARD6G, GDF6, TRIM69, RPUSD3, SCARB1, AMH, EPB41L2, MAST4, C8G, SPOCK2, TMEM120A, ADAM20, TTC36, CYP2E1, LIMCH1, CATSPERT, MTHFD2, NUDT8, UBE2U, PRSS23, EPB41, SMAD4, SGPL1, CSTF3, TMEM86B, UBR4, WNT5A, OPLAH, PPARGC1A, SLC25A6, COLQ, CYP2D6, ZNF548, RPAP2, ADAMTS7, HNRNPA0, UTP25, H2BC5, CPEB2, SESN2, RDH16, PFKFB4, BAZ1B, CENPE, NARS1, CNOT8, PFKL, MYOZ1, SRGAP2, ENAM, SPRED3, TSHZ1, PDPK1, TRAK2, MTMR4, UTP4, DNAJA3, NRIP3, AKAP7, TNFRSF1A, RNF144B, SLC6A13, ESS2, GARNL3, BAAT, RNF41, MED11, GARIN1A, AGBL5, DDR2, PYCR3, DARS2, SYBU, SQSTM1, ITGA2B, IMPG2, RNF146, APPL2, CMYA5, C14orf180, RGS7BP, PIP4K2A, CSPG4, SMTN, ANKRD33B, NES, SMOX, UPF2, HSD17B3, KCNQ4, XBP1, SFT2D3, FRZB, GRB14, CSNK1A1, SLC10A5, TNKS, ZDHHC24, GPR35, EIF2AK4, CAPN2, DPF2, LMO3, NANOS1, STK24, SNX24, PHLDB1, MYO1G, IL18BP, SLC6A9, PLXNA1, CUL7, TXNDC12, PTAFR, SGPP2, IDH3G, GAD1, HSPA8, OST4, IGSF11, GPR52, STPG4, CASS4, GAB1, IDI1, SMIM38, CDKL1, CCNF, GPHB5, IFIT1, ETV5, STK31, RAB3GAP2, ROGDI, ZDHHC11, AIFM2, GFPT1, DR1, C1QTNF12, BNIPL, NAB2, PRSS35, TRIB3, BCKDK, FBXO38, ADAM22, GRB10, COL20A1, DNAAF11, GDF11, GARIN2, RASGRP3, CDH11, AMY2B, GCOM1, KDM6B, VPREB3, KCNJ5, NEU3, ZFAND5, ARHGAP28, LRRN3, PPP2R3A, GJA5, HMGA2, SH3BGRL3, FAM194C, APCDD1, AKAP13, RNMT, QRICH2, EDIL3, ATP1A1, SLC38A1, RHBDL1, LDHA, CYB561D2, HSF5, MYO1A, CAPN5, RRH, ARSA, FOSL2, NAA80, GNB1L, SLX4, ZNF805, NHSL2, SH2D5, CD226, MARCHF11, FBXW7, KCNE5, INCENP, CILP2, FYRD1, RECK, MATN2, PALMD, DYRK1A, KDM4A, ISL1, SLC16A3, GUCY1B1, VWCE, REELD1, STK17B, SEC63, NUSAP1, EFNB1, TAS2R5, DIP2B, KLC3, MAPK6, KCNAB3, PIK3R3, SRPRA, ZBTB16, PMAIP1, THSD1, POLR1B, WDR13, REM2, ADM5, EIF3A, TMBIM6, ADAM8, SMG1, H4C9, AJM1, NDUFA9, NADK, EEIG1, ZDHHC18, ARIH2, HGFAC, RSL24D1, GPATCH8, APBA1, ZNF426, SH3TC2, KIF1B, PRIMA1, PLPP3, SLC66A3, MYL3, KLHL24, TXNRD1, ARIH1, LRRC69, SLC17A9, TMEM79, KIF3C, TSPAN31, EXTL1, PLK2, MIEN1, TECTA, PER3, ARG2, H3C3, ANLN, SVEP1, SEMA4B, DNAJA1, BCL9, MYH10, BCL6, MYC, TRPV6, CNPY4, C7, R3HCC1L, AMPD2, P2RY6, PXDC1, UCP2, TMEM141, GGT1, NPAS2, GJD4, NSG2, NIBAN3, PTMS, DMAP1, FBXW10B, RAPGEFL1, KDELR3, C13orf46, PHACTR3, FAM229A, H2BC3, TG, P2RY1, IGFBP5, AMMECR1L, CHD2, CEBPG, GSDMB, C2orf66, SYNPO2L, PRICKLE1, HAND2, MOB3B, OIT3, ITGA9, NEK11, GVQW3, OTUD7B, PPP1R3C, SDF2L1, SELENBP1, GSTO2, COX20, TRIM44, NSL1, CMC2, KMT2A, SPHK2, H2BC14, KLHDC7B, GNPTAB, GPX8, AQP10, CCS, MTMR3, HIVEP1, SIKE1, CACNB4, ADCY1, PPP1R10, SPATA32, SCO1, TERB1, TNFSF13B, PLCD4, TTC9, SNORC, DOK3, CHST11, PYCR1, HRK, BMP8A, NUP98, CCNB1, PDE4B, TMEM267, CCDC154, SLC6A12, HERPUD1, KPNA2, CCNA2, H2BC18, POU4F1, ZNF467, SMG5, GPBAR1, CNOT12, NHLH1, CDCA8, LAT2, OSBPL6, ADAMTS9, SRRT, ASB1, ADGRA2, SHROOM3, LSMEM1, SPMIP1, STING1, PGAM2, MYOCOS, MATCAP1, NSUN4, LRRC37A3, GOLIM4, SDE2, GRAMD2B, FANCE, CTSV, SULT1C4, BNIP3, CAPNS1, HAX1, TNIP2, KIAA1217, TEAD2, PIMREG, SEMA4F, FGFR2, ZNF773, HMGCR, INKA2, TSPAN32, CCDC62, ERCC1, ESPNL, RAB3D, HELZ, SLA2, ACLY, SAMHD1, LDHD, TMCO2, EGR1, WDR97, OGFOD1, S100A16, CYBC1, ZCCHC8, MYO1B, PLCL1, RAB11FIP5, BEX1, HSPA9, CAV2, C1QL1, AURKA, TXK, MBD6, FRMPD1, ADI1, ABCA8, ANKRD11, DNAH11, AOC2, MANF, CCDC8, SLC67A1, TBC1D24, TAS2R4, NEB, FNDC5, POFUT1, WLS, KIAA0232, DHX33, ZC3H14, SLCO1C1, SRSF2, TRIM9, HSP90AA1, RCN1, TEX261, UNC80, NFATC2, PCK2, FOXD4L1, TUBGCP6, ZMAT4, PTPRE, POPDC1, REEP6, ERP29, ARHGEF3, SLC12A8, WDR82, ITGA5, CCDC69, ATPAF1, LRRC37A2, TWNK, EFCAB8, RBM44, TICAM2, MNMIP1, GGNBP2, STRA6, SLC38A2, ROBO2, CROT, GOLGA7B, LRRC17, TUBA1A, MAFG, DNAJB6, LCN12, GCDH, VAPB, TANC1, CCNP, SLC7A11, SIAH1, SEMA3G, CORO2B, FBN2, N4BP2L1, TMEM72, DDX20, C3orf22, NAA25, OVGP1, ST7L, BORCS8, ARMCX2, CHRNA10, BCAT1, YTHDF2, MAP3K12, DNAH6, ALDOC, LRGUK, SEMA6A, GADD45A, DIAPH3, CRYBB3, FRK, SIDT2, RNF152, SQLE, DMGDH, CYB5D2, BTBD16, RNF187, AGBL2, GAB2, RGMB, MYH11, PDE1C, CCDC127, IFT70B, GLRX2, BBC3, RTKN, POPDC3, TRPT1, AGPAT4, PIWIL2, ALG12, TNNT1, SAPCD2, GMPR, LARP6, H3C10, AP3S2, MMP11, EDA, RNF112, WHAMM, ARHGEF39, TTC23L, TENM2, DYM, RSPH4A, TIMP3, SIPA1L2, TMEM268, CLEC18B, CYP26C1, SRGAP1, MSANTD1, MIDEAS, NDRG1, MYBPHL, CYB5A, NRF1, SPC24, RAB44, CDCA2, CDKL2, FRAT1, REC8, USP50, MUC20, FPGS, GCNA, CACNA1C, ZNF674, ENG, PHEX, NHSL3, KCNK6, ACRBP, TBC1D26, ACOX2, NDRG2, NIBAN1, TAS2R3, NFX1, NAA40, SEL1L, FASLG, GPR158, PIGV, IFRD1, EXOSC6, ERVMER34-1, CDK5RAP1, RELN, SCN8A, FAM217B, SELPLG, PLCE1, AKAP6, PLAGL2, PAPLN, SLC1A5, ZNF75D, SEMA6C, DCLK1, SLC38A8, COL28A1, SCAF8, RGS16, MTPAP, MRC2, GARIN1B, PPP1R15B, MC1R, NIT2, MIMS1, MGA, SLC7A1, VSIG10L, FBXW11, SLC25A11, IKZF2, ANOS1, TMEM120B, BUB1, ADGRD1, FAT4, TSC22D1, CHAC1, MSH4, TAS1R3, LCOR, PTPRD, KNSTRN, UNC5B, ZNF547, ADAMTS5, CARD9, LTBP1, NFASC, SULT1E1, ATF6, TGFB3, AOC3, ANTXR2, NXPH4, OGFOD3, MYRFL, PCDH17, TGFBR3, KRT18, HYAL1, KATNAL2, FZD4, YTHDC1, USH2A, SSBP2, ZFX, MECP2, WDR49, CALR, SDR9C7, UBAP1L, SOX4, PTPRG, DNAH12, BORA, KLHDC2, RABEP2, ALDH8A1, TET3, HK3, SKIDA1, ELL2, BEST1, DLL4, CDC50A, KLKB1, PDE10A, CERS3, TGFBR2, FAM222A, BRINP2, ALCAM, UBR5, H2BC10, CD24, MYCN, ENTPD4, TF, RAB21, MAP1LC3B, NREP, LGI2, CEACAM19, HEXIM1, CCDC138, CYP26B1, RCVRN, MTO1, RAB33B, SEMA3C, STAMBPL1, FASN, CAV3, TMPRSS5, NCOA7, PEX10, NMB, TUBA1C, DNHD1, PSPH, APOBEC3C, MFSD2B, SLC22A14, CCNT1, DNASE1L1, GINS4, SLC29A2, SLC4A8, SOCS7, FADS2, PNLDC1, KIF25, APOBEC2, EPHB3, PTTG1, MERTK, COA7, SPRED2, LMOD1, GRIA3, SPTBN5, NIPAL1, DDX60L, LONRF1, VTI1B, SLC7A9, JADE1, PIK3IP1, ITPKC, PPP1R3E, HAND1, TEX29, NMRAL1, MROH8, MAP2, AQP1, GFI1, PIF1, PDCD11, GP6, JDP2, CENPF, HSPA13, TIGAR, MAP7D2, NECTIN1, PRKCH, STRC, NUDT3, GABRR2, RNASEH2C, SERTM2, PANK2, TDRD12, SLC2A4, CBL, H4C13, PSPN, GHR, LRRN4CL, ALOX15, ADIG, CLDN11, FLNC, ASPG, PHKG2, ACBD6, CDC25B, PHLDA1, SEMA3A, HAPLN3, C20orf204, INTS6L, ABHD15, HCLS1, LRTM3, TDRD6, IDH1, SLFNL1, SEPHS2, TROAP, FBXO32, LRATD2, PRRG3, PODXL, MARS1, NRBP2, SLC1A3, AP5M1, LLPH, TMEM236, CCDC9B, SCD, C11orf91, FKBP3, ABCA1, DCAF4L1, RPP25L, RAP1B, CADM1, OAZ1, PRKCG, LRRC4, WDR25, KIAA0513, TP53RK, SLC25A35, CPEB3, PLEKHG2, GAS2L3, RRN3, TAX1BP3, ZNF300, SLC22A17, SMAD2, SH3GLB2, POLN, CUBN, PPP1R15A, SDR39U1, NR4A1, GTPBP2, LDLR, NR2E3, DCUN1D5, PPDPF, ARL17A, GDF15, MAP3K6, SYTL1, RNF207, TMEM9, XG, CDH23, KCND1, GRPEL2, NEURL1B, VWA3A, ADAM18, GALNT10, FBXL22, SESN3, SLC43A1, CHST3, HSPA1B, SLC3A2, NEK2, NSD1, MYH3, SSUH2, JUN, INO80, CD2BP2, ZNF555, CRIP1, SEM1, ELK3, NFE2L2, FLACC1, GPR75, ERN1, ATOH8, GIPR, ATG16L2, PLD1, GPR161, KCMF1, DIDO1, SETD7, ST3GAL6, HERC6, FN1, CYP4V2, HSD17B7, FERMT3, OCEL1, MTMR11, EP300, APBB2, ENC1, DDIT4, SLC2A12, GLCE, VSTM2L, MRLN, XPOT, TRPV1, SNAPIN, ZNF417, MIEF1, TES, LRIG2, PTPN13, FIGNL2, CARMIL2, IRF2BP2, B3GLCT, ABI2, DOCK4, ZNF543, STOX2, NDUFA13, SLC45A2, RHBDD1, KAT7, COL7A1, BAHCC1, RPF2, DRD4, TMEM269, USP25, BTF3L4, CNTN3, SLC25A2, GLRX, PKD1L1, FUT1, PLBD1, APEH, COQ10A, DUSP26, ZNF211, GM2A, EIF4EBP1, NAGA, TTC27, EPHX3, PROSER1, CRIP3, INSIG1, MEIS1, COL5A2, ATP2A2, SLC9A5, SIAH2, LGALS4, CLU, JAM3, PPFIBP2, STK40, CALCOCO2, SH3KBP1, AGER, CADPS, FEM1B, PON2, OSR1, UCN2, LDLRAD3, SNCG, H3C13, CAV1, CNTF, LETMD1, MSMO1, HYI, LTC4S, KANSL1, ZNF518B, PLCB2, FBXO42, TARS1, IQCN, FADS1, INPP5B, YARS1, KCNH3, PHLPP2, USP22, FAM20A, RSPH9, GATAD2B, ATF3, SLC30A2, OXNAD1, DEF6, STARD13, ZNF154, SLC39A14, PDHB, FAM117B, ATF5, ALDH2, NR3C1, EGLN3, MYO7A, DUSP8, ADNP2, BCKDHB, CORO1C, TMED6, HSPA1A, DTL, KLC2, KCNIP2, RTN4RL1, PLRG1, SOCS2, ZNF385A, GTF3C4, MAP4, KY, LYNX1, PTPN11, RCC1, CFAP70, ALDH1L2, RABL2A, GARS1, TRIO, JMJD6, LRRC66, ITGB1BP2, GRM2, NIM1K, KBTBD13, P2RX5, CLCN1, AHNAK, ANXA2, ROPN1L, FOSB, SLC31A1, FOXJ3, B3GALT2, DNMT3B, ZZZ3, SNF8, VIM, FSD2, TMTC2, MEGF6, TBX19, RASSF5, PLXND1, STC2, SERINC5, TUB, PYGM, PNKP, GPRASP1, GPAT3, LRRC47, RFX5, SLC2A9, PMP22, LRIF1, RPP14, DDIT3, SACK1D, MVK, HYPK, TP53AIP1, ABHD11, FOXN2, C1orf162, SFRP1, CC2D2A, KLHDC4, MRPS30, SH2B3, H3C6, CCNJL, SMU1, LYSMD4, C3orf62, SLC7A5, VASH1, CFAP251, GABBR1, CES3, BLTP3A, ZFAND3, DIXDC1, ZBTB7B, NIN, SART3, PDIA3, H2BC8, PNPLA7, NPIPB11, HMGCS1, NUPR1, PAQR9, PSEN1, SMARCA1, GPR137C, OTOA, TTC34, SEC14L5, BIRC5, SH3RF2, EIF1, MVB12A, SEMA4A, STAG1, SNX18, CHAF1B, WDR43, KCNMB4, TMEM230, BUD31, MTERF2, LCT, ZNF217, RGS4, RRBP1, H2AC4, RCCD1, ANKDD1B, SUSD2, CXCL12, KIF20A, CHDH, TRIM5, FGF1, CDK2AP2, OGT, SARS1, CYP46A1, PLAC8L1, SRSF5, CBS, PXK, BAIAP2L2, KLC1, SPACDR, RALB, KCTD12, FREM1, GP5, TBX5, PER2, SLC25A34, NLGN3, TRERF1, SLC25A18, PCBD2, ZFP36L2, LTB4R2, FRMD4A, MAF, SLC7A3, OGA, SLC22A13, TAF11, OGG1, IRS2
Column: Table_1.xlsx-Rem_vs_Control_FDR_0_05-GeneID

Paper: PMC9170897
